Paper: PMC9952947
Gene lists read by software from the paper's tables and supplementary files (Rummagene). Names were converted to human gene symbols, whatever the organism studied; row order is not kept.

Column: biomedicines-11-00245.nxml--Case
Caption: The immunohistochemistry profiles of the ten TFEB rearranged RCCs are shown in **Table 3**  Immunohistochemistry results for TFEB rearranged renal cell carcinomaCK20Melan-ACK7CD10VimentinCAIXCD117EMACK8/18PAX8TFE3P504sSDHBTFEBHMB45AE1/AE3FHPD-L1SMA
Genes (12): CA9, CD274, FH, KIT, KRT7, MME, PAX8, PMEL, SDHB, SMN1, TFE3, TFEB
